Gene lists read by software from the paper's tables and supplementary files (Rummagene). Names were converted to human gene symbols, whatever the organism studied; row order is not kept.

Genes (16): ADCY5 ADRA2A C2CD4B CRY2 FADS1 G6PC2 GCK GCKR GLIS3 IGF1 MADD MTNR1B PROX1 SLC2A2 SLC30A8 TCF7L2
Column: v1.xml-Table_2-Unnamed_0

Paper: PMC3642218
